Gene lists read by software from the paper's tables and supplementary files (Rummagene). Names were converted to human gene symbols, whatever the organism studied; row order is not kept.

Genes (13): TAGLN ITGB1 CTNNB1 EZR CTNND1 COL1A1 CLU QSOX1 SERPINA3 RAB11B CDH1 SERPINA1 CALD1
Column: v1.xml-Table_3-Gene_Symbol

Paper: PMC13802040
